Paper: PMC13514525
Gene lists read by software from the paper's tables and supplementary files (Rummagene). Names were converted to human gene symbols, whatever the organism studied; row order is not kept.

Column: v1.xml-Table_2-Gene
Genes (5): GAPDH BGLAP BMP4 RUNX2 COL1A1
